Paper: PMC13781600 (part 1 of 3)
Gene lists read by software from the paper's tables and supplementary files (Rummagene). Names were converted to human gene symbols, whatever the organism studied; row order is not kept.

Column: mmc2.xlsx-bulk-Loss_of_Function_Gene; mmc10.xlsx-Sheet1-Gene_name
Genes (66): AKAP11 ANK2 ANKRD11 ARID1B ASH1L ATP2B2 AUTS2 CACNA1G CHD2 CHD8 CUL1 CUL3 DEAF1 DLL1 DNMT3A DSCAM DYNC1H1 DYRK1A EBF3 FOXP1 GABRA1 GIGYF1 GRIA3 GRIN2A GRIN2B HCN4 KCNB1 KCNMA1 KCNQ3 KDM5B KDM6B KMT2A KMT2C MBD5 MED13 MED23 NAA15 NF1 NIPBL NRXN1 PHF21A PIK3CA PLXNA1 POGZ PTEN RB1CC1 RFX3 RORB SATB2 SCN1A SCN2A SETD1A SHANK3 SKI SLC6A1 SMARCC2 SP4 SPAST STXBP1 SYNGAP1 TAOK1 TCF7L2 TLK2 TRIO XPO7 ZBTB20

Column: mmc2.xlsx-scRNA-Loss_of_function
Genes (45): AKAP11 ANK2 ANKRD11 ARID1B ASH1L AUTS2 CACNA1G CHD8 CUL1 CUL3 DLL1 DSCAM DYNC1H1 DYRK1A EBF3 FOXP1 GABRA1 GRIA3 GRIN2A GRIN2B HCN4 KDM6B KMT2A KMT2C MBD5 MED23 NF1 NIPBL NRXN1 PHF21A PIK3CA RB1CC1 RFX3 SATB2 SCN1A SCN2A SETD1A SHANK3 SMARCC2 SP4 SYNGAP1 TCF7L2 TLK2 TRIO XPO7

Column: mmc3.xlsx-Autosomal_CD14_SNPgenes-gene_name
Genes (965): AAK1 ABHD14A-ACY1 ABHD2 ACADM ACADVL ACLY ACTB ACTG1 ACTN3 ACTN4 ACTR3C ACY1 ADAR ADCYAP1R1 ADGRG7 ADGRL3 ADK ADNP AFAP1 AGMAT AGRN AHCY AJUBA AK3 ALDOA ALG11 ALKBH3 ALKBH7 AMD1 AMPH ANKEF1 ANKIB1 ANKRD24 ANKRD27 ANKRD33B ANKS6 ANKUB1 ANTXR2 ANXA2 AP1S3 AP2A1 AP3D1 AP5B1 APC2 APEH APEX1 APLP2 APOBEC3F APOE APPBP2 APRT APTX ARAP1 ARF1 ARF3 ARF6 ARHGAP17 ARHGAP23 ARHGAP28 ARHGAP42 ARHGDIA ARHGEF4 ARID1A ARID3A ARL10 ARL8A ARPIN ARPIN-AP3S2 ARRB2 ARRDC4 AS3MT ASAH2B ASB6 ASGR1 ASIC2 ASPH ASRGL1 ATAD3B ATF4 ATF7IP ATG16L1 ATP2A2 ATP5F1B ATP5MF-PTCD1 ATP5MJ ATP6V0C ATP6V1G2 ATPAF1 ATXN7L3 AUP1 B3GALT5 BAG6 BAIAP2L1 BANF1 BCR BEST1 BLTP1 BLTP2 BMPR1A BMS1 BRD4 BRI3BP BSG BTF3 C11orf58 C17orf75 C1RL C2orf81 C6orf132 CABYR CACNA1A CAD CAMLG CAMSAP2 CAND2 CARD9 CARS1 CATSPERB CBFA2T2 CBX5 CCDC134 CCT2 CCT6A CD163L1 CD46 CD74 CDC20 CDC42EP3 CDCA3 CDH3 CDH4 CDK12 CDK13 CDK4 CDK5R1 CDKL1 CELF1 CELSR1 CENPS CENPS-CORT CEP104 CEP120 CEP20 CEP78 CERT1 CFAP263 CHCHD2 CHD4 CHEK2 CHFR CHN1 CHST11 CHST6 CHURC1 CHURC1-FNTB CINP CLDN12 CLDN15 CLEC2D CLEC2L CLTA CNDP2 CNMD CNN2 CNTNAP2 COG6 COL18A1 COPS3 COQ10B CORO1B COX19 COX4I1 CPNE1 CPSF4 CPT1A CRLF1 CSMD2 CSNK2A2 CSNK2B CTH CTR9 CTSA CTSF CTSV CUTA CWF19L1 CYBA CYC1 CYCS CYP2R1 DARS1 DARS2 DAZAP1 DBN1 DCAF10 DDB2 DDX17 DDX39A DDX55 DESI1 DHCR24 DHX8 DISP1 DLGAP1 DMAC2L DNAH11 DNAJC16 DNAJC24 DNASE1 DNMT1 DNMT3B DOC2B DPH6 DPPA4 DPY19L4 DPYSL3 DRC9 DTX2 DUS1L DUSP3 ECHS1 EDARADD EDF1 EEF1A1 EEF2 EFTUD2 EHMT2 EIF2AK2 EIF2B1 EIF3I EIF4A1 EIF4A2 EIF4G2 EIF5A ELAVL1 ELF2 EMC3 EMG1 ENO1 ENPP4 ENSA ENTR1 EPHA1 EPHA8 ERBB2 ERCC8 ERLIN2 ERVMER34-1 ETV4 EVC2 FAM184A FAM20C FAM76A FASN FAT1 FAT3 FBLIM1 FBXL19 FBXO27 FER FERMT2 FEZF1 FLVCR1 FMN2 FMO5 FNBP1 FNDC3B FOXO3B FRYL FSCN1 FSIP1 FTH1 FTL FUS FUT2 FUT4 GABBR1 GABRB3 GALC GAPDH GAS7 GATC GATD1 GBA2 GCDH GCFC2 GDPD1 GFPT2 GIGYF2 GJC1 GLIPR1 GNAI2 GNB2 GNB4 GNE GNPTAB GOLGA3 GPATCH2L GPBP1 GPLD1 GPR162 GPS2 GPX4 GRAMD1B GRID2 GRK3 GRN GRSF1 GSN GSTP1 GTF2H2 GTPBP10 H2AZ2 H3-3B H6PD HAAO HCN4 HDAC1 HDAC3 HDGF HDLBP HEATR3 HEMK2 HID1 HINT1 HIVEP1 HIVEP2 HLA-A HLA-B HLA-C HLA-F HM13 HMGA1 HMGCR HMGN1 HNRNPA1 HNRNPA2B1 HNRNPAB HNRNPC HNRNPDL HNRNPL HNRNPM HOOK3 HP1BP3 HSP90AA1 HSP90AB1 HSP90B1 HSPA8 HSPD1 HYOU1 IDH1 IER5 IFNAR2 IFT22 IGF2R IL17RB IL7 IMP4 IMPDH2 INPP5F INTS6 INTS9 ISG20 ITM2B JAK2 JPT2 JTB KAT14 KAT7 KAT8 KCNAB1 KCNMB3 KCNQ2 KCTD12 KDM1A KDM3A KHDC1 KHDRBS3 KHSRP KIAA1671 KIAA1958 KIF1C KIF5B KLC1 KLF12 KLHDC4 KLHL23 KLHL8 KLRG1 KNL1 KPNA4 KPNB1 KRI1 KRIT1 KRR1 KRT8 KYAT3 LCLAT1 LIAS LIMD1 LIN7C LINC02210-CRHR1 LMAN1 LOXL3 LPL LPP LRBA LRCH3 LRIG2 LRPAP1 LRR1 LRRC14 LRRC23 LRRC28 LRRC34 LRRC61 LSM8 LSR LTA4H LTBP1 LY6G5B LYNX1 LYNX1-SLURP2 LYRM7 LZIC MAP1B MAPK8IP2 MARK1 MARS1 MAT1A MAT2A MATK MATR3 MAVS MAZ MBD3 MCM7 MCM8 MCTS2 MDGA2 MDH1 MDK MDM4 MED13 MED16 METTL16 METTL2A METTL2B METTL4 METTL6 METTL8 MFGE8 MFSD12 MFSD6L MGAT4B MGST1 MICA MICAL3 MIF MLPH MMACHC MMADHC MMS19 MORN1 MREG MRI1 MRPL18 MRPL19 MRPL28 MT1HL1 MTA3 MTDH MUC3A MYL12A MYL6 MYL6B MYORG MZT2A NABP2 NACA NANOG NAXE NBPF1 NBPF26 NBPF3 NCOR2 NDUFA11 NDUFB4 NDUFS1 NDUFV2 NGRN NHEJ1 NICN1 NIPA1 NKIRAS1 NKIRAS2 NME1-NME2 NME2 NME3 NME4 NMRAL1 NOL9 NOLC1 NOP16 NPM1 NPM3 NPY1R NR2C1 NRDC NREP NT5DC2 NTPCR NUBP2 NUCLEOLIN NUP43 NUP50 OAZ1 OR2W3 ORMDL1 OSBPL9 OVOL2 P2RY11 P4HB PABPC1 PABPC3 PABPC4 PALM2AKAP2 PARD6G PCCB PCOLCE2 PDE6D PDGFD PDPR PDXDC1 PEAK1 PEX13 PEX6 PFKFB4 PFN1 PFN2 PGAM1 PGP PGS1 PHB2 PHF10 PHGDH PHLDA1 PHYKPL PIWIL4 PKM PKN1 PLD2 PLEKHA5 PLEKHG4B PLK1 PLXDC2 PLXNB2 PMS1 PNPLA3 PNPO POFUT4 POLD1 POLD3 POLR2A POLR2D POLR2I POP5 POPDC1 PPAN-P2RY11 PPHLN1 PPIA PPIB PPM1N PPP6C PPRC1 PRAG1 PRB2 PRDM15 PRDX1 PREX2 PRKAR1B PRKCSH PRKG1 PRMT1 PROSER3 PRPF38B PRR11 PRSS54 PRXL2A PSD3 PSMA7 PSMB4 PSMB5 PSMB6 PSMB7 PSMD13 PSMD2 PTCD1 PTMS PTP4A2 PTPN14 PTPN21 PTPRR PTPRS PUM2 QARS1 QPCT QPRT QSOX2 R3HDM2 RAB17 RAB3GAP2 RACK1 RAD52 RAI14 RALY RAP1GAP2 RARRES2 RASSF2 RBFOX2 RBM12 RBM14-RBM4 RBM28 RBM39 RBM4 RBMS2 RBMXL1 RCAN3 REEP5 REL RFLNA RFWD3 RFXAP RGMA RHOT1 RHOT2 RHPN2 RIPK4 RIPPLY3 RNASEK RNF19B RNF34 RNF6 ROR1 RPA1 RPAP1 RPAP3 RPL11 RPL13 RPL18 RPL23A RPL3 RPL30 RPL31 RPL32 RPL35A RPL37 RPL37A RPL38 RPL39L RPL6 RPL7A RPL8 RPLP0 RPS14 RPS17 RPS2 RPS27A RPS3 RPS6 RPS6KA2 RPS8 RPS9 RRP36 RRP8 RSU1 RTN4 RUVBL1 SAMD1 SAMM50 SAR1A SBDS SCAND3 SCGB3A2 SCNN1A SCO1 SCO2 SCRN2 SCRN3 SEC14L1 SEC14L4 SEC14L6 SEC31A SEC61A1 SELENOH SEMA3E SEPTIN9 SERF2 SERPINH1 SETD1B SF3A3 SF3B2 SFT2D2 SGO1 SGTB SHMT2 SHQ1 SIGMAR1 SIL1 SIN3B SIRPA SLC16A1 SLC16A13 SLC19A1 SLC1A5 SLC20A2 SLC25A15 SLC25A26 SLC25A37 SLC25A51 SLC35A3 SLC35A4 SLC35D4 SLC35E3 SLC38A2 SLC39A14 SLC3A2 SLC60A2 SLC67A2 SLC9A3 SMAD3 SMCO4 SMG7 SMIM14 SNN SNORC SNRNP25 SNRNP70 SNRPD2 SNRPN SNU13 SNURF SNX22 SNX5 SNX6 SOX11 SOX4 SPAG9 SPATS2L SPECC1 SPG21 SPHK2 SPINT2 SPPL2A SPRY4 SPSB2 SPSB3 SPSB4 SPTBN2 SPTLC1 SQSTM1 SREBF2 SRM SRP19 SRP9 SRRT SRSF1 SRSF6 SRSF9 SSBP1 SSR3 STAP2 STIM2 STMN1 STOML2 STRA6 STT3B STX16 STXBP4 SUPT16H SVBP SWI5 SYDE2 SYN3 SYT11 TAF1D TAF1L TALDO1 TBCB TCF25 TCFL5 TECPR1 TEFM TEKTIP1 TELO2 TENT5B TERF1 TESMIN TEX15 TFDP2 TGIF1 TGOLN2 THBS1 THEM5 THUMPD3 THY1 TIAL1 TIGD7 TIMELESS TIMM23B TIMM50 TIRAP TJP1 TM7SF3 TMC4 TMEM120A TMEM132B TMEM181 TMEM192 TMEM222 TMEM231 TMEM259 TMEM269 TMEM63B TMOD3 TMPO TMSB10 TOP3A TOP6BL TPGS2 TPM4 TPST2 TPT1 TRABD2A TRAF3IP2 TRAF4 TRAF7 TRAM1L1 TRAP1 TRAPPC1 TRAPPC2B TRAPPC2L TRAPPC4 TRIM22 TRIM28 TRIM44 TRIM5 TRIM61 TRIM71 TRIR TRUB2 TSLIG1 TSSK6 TTC5 TUBB TUBB2B TUBB4B TWF2 TXNDC15 TXNL4A TYK2 U2AF2 UBA2 UBA52 UBASH3B UBC UBE2E1 UBE2J2 UBL5 UBXN1 UCHL1 UGGT1 UGT3A1 UNC119B UNG UQCC6 UQCRC1 URGCP UROD USP22 USP4 USP44 UTP14C VARS1 VCAN VCP VGLL3 VPS28 VPS35L VPS41 VPS51 VPS53 VSIG10 VTI1A VWDE WDPCP WDR73 WDR81 WDR90 WFDC3 WNK1 XPNPEP3 XPOT YBEY YBX1 YIPF4 YTHDF2 YY1 YY1AP1 ZBED6 ZBTB8A ZC2HC1A ZC3H11A ZC3H7B ZDHHC21 ZFAND5 ZFP14 ZFP41 ZFYVE26 ZIC5 ZKSCAN7 ZMYM4 ZNF100 ZNF141 ZNF154 ZNF207 ZNF219 ZNF263 ZNF264 ZNF286A ZNF331 ZNF354A ZNF354C ZNF397 ZNF417 ZNF432 ZNF502 ZNF517 ZNF547 ZNF551 ZNF573 ZNF584 ZNF589 ZNF607 ZNF611 ZNF652 ZNF66 ZNF660 ZNF687 ZNF69 ZNF714 ZNF738 ZNF780A ZNF780B ZNF814 ZNF836 ZNF852 ZNF891 ZNF90 ZNRD2 ZSWIM1 ZWINT ZXDC ZYG11B ZYX

Column: mmc3.xlsx-Autosomal_CW20107_SNPgenes-gene_name
Genes (1067): AAK1 AARS1 ABAT ABHD18 ABHD2 ABHD5 ACACA ACADS ACAT2 ACBD7 ACER3 ACOX1 ACTB ACTG1 ACTN4 ADAMTS16 ADAR ADCY1 ADCY9 ADGRL3 ADISSP ADSL AFF1 AGMAT AGO2 AGRN AHCY AHR AJUBA AKAP9 AKIRIN2 AKT3 ALDOA ALG11 ALKBH3 ALPL ALYREF AMD1 AMMECR1L AMZ1 ANKRD10 ANKRD37 ANKRD9 ANKS6 ANKZF1 AP1S3 AP2B1 AP2M1 AP4M1 AP4S1 APEH APEX1 APH1A APH1B APRT APTX ARF1 ARF3 ARHGAP26 ARHGAP27 ARHGAP28 ARID3A ARL6IP6 ARL8A ARMC9 ARRDC1 AS3MT ASIC2 ASNS ASPHD2 ATAD3B ATF7IP ATG10 ATG9A ATM ATP2A2 ATP5F1A ATP5F1B ATP5MK ATP6V1C2 ATPAF1 ATXN7L3B AUP1 AURKAIP1 AURKB B3GALT5 B4GALT2 BACC1 BAG6 BAX BCAR1 BCAT1 BCKDK BCL2 BCL2L12 BCR BEST1 BLACAT1 BLTP3B BMAL2 BMPR1A BNIP2 BPTF BRD4 BRI3BP BSG BSPRY BTF3 BUD23 C11orf58 C11orf65 C13orf42 C17orf67 C2CD3 C2orf81 C4orf51 C6orf132 C9orf72 CAB39 CACNA2D3 CALHM2 CALM3 CALR CAMK2N2 CAMSAP3 CAND1 CAND2 CAPN15 CAPRIN1 CARM1 CARMIL1 CASTOR2 CBFA2T2 CCDC138 CCDC34 CCDC7 CCKBR CCN2 CCNB1 CCP110 CCSER1 CCT4 CCT5 CCT6A CCT7 CD163L1 CD27 CD83 CDC42BPA CDC5L CDCA3 CDCP1 CDK2AP1 CDK4 CDS2 CENPB CEP72 CEP76 CEP78 CEP85L CERS2 CGAS CGRRF1 CHLSN CHST11 CHST14 CHST6 CIC CINP CISD3 CKAP4 CKB CKS1B CKS2 CLASP1 CLDN6 CLEC2L CLNS1A CLPX CLTA CLTC CNMD CNN2 CNOT1 CNTNAP2 COG8 COL18A1 CORO1B CORO1C COX4I1 COXFA4 CPAMD8 CRB2 CRLF1 CROCC CRTAP CS CSE1L CSNK1D CSNK1E CSTF1 CTBP1 CTCF CTDSPL CTNNB1 CTR9 CTTN CTXN1 CUTA CYBA CYC1 CYCS CYP2B6 DAZAP1 DAZAP2 DBN1 DCAF10 DCAF16 DCAF4 DCTN4 DCTN5 DDX39A DDX5 DENND11 DENND2A DHFR DHX15 DHX8 DIDO1 DISP1 DLEC1 DLGAP1 DMAC2 DMWD DNAJC16 DNAJC24 DNM1L DNMT1 DNMT3B DPP6 DPPA4 DPY19L4 DPYSL5 DRAXIN DRC9 DRD4 DSE DTL DTX2 DTX3L DUSP22 E2F6 ECHDC3 EDARADD EEA1 EEF1A1 EEF1AKMT4-ECE2 EEF2 EFCAB13 EHBP1L1 EHMT2 EI24 EIF2AK2 EIF2S3B EIF3B EIF3G EIF3H EIF3I EIF4A1 EIF4A2 EIF4G2 EIF5A EIF5B ELF2 ELP2 EMG1 EMP2 ENAH ENO1 ENPP4 EPB41L1 EPHA8 ERBB2 ERBB3 ERC1 ERCC8 ERGIC1 ESR2 ETFRF1 ETS1 ETV4 EVL EXOSC3 F11R FAM169A FAM174B FAM20B FAM227B FAM86B1 FAM8A1 FANCA FASN FASTKD4 FBXL16 FBXW8 FER FEZ1 FIRRM FKBP10 FKBP15 FKBP8 FLNB FLT4 FMN2 FMO5 FNIP1 FOXO3B FOXRED2 FTH1 FTL FUS FYCO1 GAA GAL GALC GALK2 GALNT16 GALNT17 GALNT8 GAN GAP43 GAPDH GASK1A GATC GCDH GCNT1 GCNT2 GEMIN6 GET4 GFOD2 GID4 GINS4 GJC1 GNB2 GNB4 GNE GPAA1 GPALPP1 GPATCH2L GPI GPR162 GPR180 GPS1 GPS2 GPT2 GPX1 GPX4 GRAMD1A GRAMD1B GRK3 GSDMD GSTP1 GTF2H4 GTPBP4 H2AZ1 H3-3B HAUS6 HDAC3 HDGF HDLBP HEATR3 HEY2 HHLA1 HINT1 HIP1 HLA-A HLA-B HLA-C HLA-DQB1 HLA-DRA HM13 HMCN1 HMGA1 HMGN2 HNRNPA2B1 HNRNPC HNRNPD HNRNPDL HNRNPH1 HNRNPH3 HNRNPL HNRNPM HOOK3 HPS4 HS3ST3B1 HSD17B4 HSD3B7 HSP90AB1 HSP90B1 HSPA8 HUNK ICMT IDI2 IFRD2 IL17RB ILF2 ILF3 IMPDH2 ING5 INIP INO80E INPP5A INPP5B INPP5F INTS9 INVS IPO9 IRAK1BP1 IRF2BP1 IRX2 ISYNA1 ITGA3 ITGA6 ITIH5 ITM2B ITM2C JAK2 JARID2 JRK KANK1 KAT8 KATNA1 KCNA6 KCNAB1 KCNMB3 KDM1A KHDC1 KHDRBS1 KHDRBS3 KHSRP KIAA0930 KIF1C KIF24 KIZ KLF11 KLHDC2 KLHDC3 KLHL23 KNOP1 KPNA1 KPNA6 KRAS KYAT3 L1TD1 LAMC2 LDLR LEFTY2 LEMD1 LEMD3 LGI2 LIFR LIMD1 LLGL1 LMAN1 LONP1 LRCH3 LRFN5 LRP3 LRR1 LRRC23 LRRN1 LSAMP LSM4 LSR LUC7L LY6G5B LYRM7 LZIC MACROD1 MAD2L1 MAP4 MAP7D1 MARCKSL1 MARK4 MARS1 MAST2 MAT2A MATK MAVS MAZ MBD1 MCAT MCM3 MCM8 MCTS2 MCUR1 MDGA2 MEA1 MED13L MED16 MED18 MED21 MEF2D MEGF10 METTL16 METTL2A METTL2B METTL8 MFSD6 MGAT4B MGST1 MGST3 MIB2 MICAL2 MKI67 MKRN2 MLLT1 MMACHC MMADHC MMP15 MMP24OS MPDU1 MPST MRE11 MREG MRI1 MRPL15 MRPL28 MRPL9 MRS2 MSANTD3 MT1HL1 MTCL2 MTRF1L MUC3A MUTYH MXD4 MYBBP1A MYDGF MYH10 MYL12B MYO5B MYO9A MYORG N4BP1 NACA NACAD NALF1 NAP1L4 NASP NAXE NBPF12 NCOR2 NDEL1 NDFIP1 NDUFB7 NDUFS1 NDUFV2 NEBL NEDD4L NEK3 NES NF1 NFAT5 NFIC NGRN NHSL3 NIBAN1 NIP7 NOLC1 NOP10 NPM1 NPM3 NPTN NR2C1 NRP1 NSF NT5DC2 NTN4 NUCLEOLIN NUDT4 NUP43 NUP50 NUP93 NXPE3 OAZ3 ORC2 OSBPL11 OSTC OTUB1 OVOL2 P4HB PABPC3 PABPC4 PAICS PAIP2B PANK1 PAQR5 PARD3B PARK7 PARP1 PARP9 PARPBP PATJ PAWR PCBP2 PCCB PCGF2 PCNP PCNX3 PCOLCE2 PDGFA PDGFRB PDIA4 PDIA6 PDK1 PDP2 PDXDC1 PEX13 PFKFB2 PFKP PFN1 PGPEP1 PHACTR4 PHB2 PHC2 PHLDA1 PIGQ PIGT PIM1 PIP4K2B PIP5K1A PKM PKNOX1 PLCB3 PLCG1 PLEKHA5 PLEKHG2 PLEKHG3 PLK1 PLK2 PLXDC2 PMAIP1 PMS1 PNKP PNPLA3 PODXL POFUT4 POLR2D POLR2J POR POTEF PPDPF PPHLN1 PPIB PPIL1 PPM1A PPM1G PPP2CB PPP6C PRDX1 PREB PRKAB1 PRKCSH PRKG1 PRMT1 PROSER1 PROSER3 PRRC2A PRTFDC1 PRX PSMA7 PSMB5 PSMG2 PSTPIP2 PTBP1 PTEN PTGR2 PTPN11 PTPN14 PTPN2 PTPRR PTPRS PTRH2 PUM2 QARS1 QTRT1 RAB34 RAB3GAP2 RAC1 RACK1 RARRES2 RASSF8 RBBP4 RBM14-RBM4 RBM4 RBMXL1 RBPMS2 RBSN RC3H1 RCAN3 RCC1L RCN1 RDH13 REEP5 REST RFC4 RFLNA RFXANK RGMA RGS19 RHOT1 RHOT2 RMI2 RND3 RNF115 RNF19B RNF34 RNF41 RPA1 RPL10A RPL13 RPL14 RPL18 RPL28 RPL3 RPL30 RPL31 RPL35A RPL36 RPL37A RPL38 RPL4 RPL41 RPL6 RPL7A RPL8 RPLP0 RPLP1 RPP25 RPS11 RPS14 RPS2 RPS23 RPS27A RPS3 RPS6 RPS6KA2 RPS8 RPS9 RRBP1 RREB1 RRP36 RRP7A RTKN2 RUFY2 RUMY2 RUNX1T1 SAMD1 SAR1A SBDS SBK1 SCAF8 SCCPDH SCD SCGB3A2 SCNM1 SCO1 SCRIB SCYL3 SDC3 SDHA SDHAF4 SEC14L1 SELENOI SELENOT SELENOW SEMA4D SEPTIN3 SEPTIN9 SERF2 SERPINH1 SF3A3 SF3B2 SFRP2 SFT2D2 SGSH SH2B1 SH3BP1 SH3GL1 SH3GLB1 SHMT2 SIGMAR1 SIN3B SIRT1 SKIL SLC16A1 SLC16A3 SLC19A1 SLC1A5 SLC25A1 SLC25A15 SLC25A22 SLC25A39 SLC25A51 SLC2A14 SLC30A6 SLC35A3 SLC35E1 SLC35E3 SLC36A1 SLC36A4 SLC38A2 SLC39A10 SLC44A1 SLC44A2 SLC4A2 SLC5A6 SLCO4C1 SLFN12 SLFN13 SMAD7 SMARCD1 SMCO4 SMG5 SMIM10L1 SMIM14 SMOC1 SNRNP70 SNRPB SNRPD3 SNRPN SNURF SNX5 SORD SOX11 SOX4 SPAG9 SPATA6 SPC24 SPG7 SPOCK3 SPPL2A SPRYD7 SPSB2 SPTLC1 SQSTM1 SRCAP SREBF2 SRFBP1 SRM SRP19 SRP72 SRP9 SRSF1 SRSF2 SRSF5 SRSF7 SRSF8 SSBP1 SSR3 ST6GALNAC4 STARD3 STEAP2 STOML2 STRAP STRN SUB1 SUMF1 SUN1 SURF2 SVBP SWI5 SYNC SYNE2 SYNRG TACC2 TACC3 TADA2A TAF10 TAF15 TAF1C TAF1L TAF6 TAF8 TAFA5 TALDO1 TANC1 TAP2 TARS1 TASOR TBC1D8 TBCC TCEA1 TCF25 TCF3 TCFL5 TENM3 TEPSIN TERF1 TFCP2 TFDP2 TFPI TGFBRAP1 TGOLN2 THEM4 THOP1 TIAM2 TIGAR TIMM23B TIMM50 TIMP2 TIPE1 TMA16 TMBIM6 TMCC2 TMED4 TMEM127 TMEM147 TMEM150C TMEM179 TMEM186 TMEM222 TMEM245 TMEM258 TMEM269 TMEM278 TMEM70 TMOD3 TMPO TMSB10 TMTC4 TNC TNNT1 TOP3A TOP6BL TOR1AIP1 TOR1B TPCN1 TPM1 TPM2 TPST2 TPT1 TPTEP2-CSNK1E TRABD2A TRAF7 TRAM1L1 TRAPPC2L TRAPPC9 TRIM22 TRIM28 TRIM5 TRIM56 TRIOBP TRIP6 TRMO TRUB2 TSPAN31 TSPAN4 TTC19 TTC21B TTC4 TTC5 TTC9C TTK TUBA1A TUBA1C TUBB2B TUFM TXNDC15 TXNDC5 U2AF2 UBA2 UBA52 UBAC1 UBE2E3 UBE2J2 UBE2S UBFD1 UBXN2A UCHL1 UFSP2 UGGT1 UHRF1 UMPS UPK3BL1 UQCC6 UQCRC1 URGCP URM1 UROD UROS USH2A USP21 USP49 UTP14C VAMP4 VARS1 VCL VCP VPS26B VPS35L VPS37C VPS41 VPS4A VPS53 VTI1A WDR12 WDR4 WDR41 WDR5 WDR74 WDR90 WFDC3 WNK1 WSB2 XKR6 XPNPEP3 XPO1 XPO4 XRCC2 YAE1 YBEY YBX1 YIPF4 YOD1 YWHAH ZBTB3 ZCCHC24 ZFP41 ZFP42 ZFYVE27 ZFYVE9 ZKSCAN7 ZNF154 ZNF213 ZNF215 ZNF219 ZNF224 ZNF286A ZNF354A ZNF354C ZNF429 ZNF431 ZNF44 ZNF500 ZNF516 ZNF551 ZNF554 ZNF582 ZNF585B ZNF587 ZNF589 ZNF607 ZNF621 ZNF660 ZNF687 ZNF69 ZNF714 ZNF730 ZNF813 ZNF814 ZNF83 ZNF844 ZNF90 ZSWIM1 ZYX

Column: mmc3.xlsx-Autosomal_GHI126_SNPgenes-gene_name
Genes (1151): AAK1 AAMP AARS1 AASS ABCC1 ABHD17B ABHD2 ABR ACACA ACAP3 ACBD6 ACOT1 ACSM3 ACTB ACTG1 ACTMAP ACTN3 ADAM22 ADAMTS2 ADAMTS7 ADAR ADGRB1 ADGRL3 ADSL AGMAT AGPS AGRN AHCY AKR1A1 AKT2 ALDOA ALG11 ALKBH3 ALYREF ANAPC1 ANK2 ANKIB1 ANKRD9 ANKS6 ANTKMT AP1G1 AP2A1 AP2M1 AP3B2 AP3D1 AP3S2 AP4E1 AP4S1 APEH APEX1 APOE APPBP2 APRT APTX ARF1 ARHGAP11B ARHGAP23 ARHGAP26 ARHGEF16 ARHGEF5 ARID3A ARL10 ARL17A ARL8A ARMC6 ARPC2 ARPIN ARPIN-AP3S2 AS3MT ASIC2 ASTN2 ATAD3B ATF5 ATG10 ATG9A ATP5F1A ATP5F1B ATP5MC2 ATP5MF ATP5MF-PTCD1 ATP6V0B ATP6V0C ATP6V0E2 ATP6V1E1 ATP8B2 ATPAF1 ATRN ATXN2L ATXN7L3 BACC1 BAG6 BAIAP2L2 BAK1 BCAT1 BCL2L12 BCR BIN1 BLCAP BMAL2 BMPR1A BNIP2 BOD1 BRAT1 BRD4 BRI3BP BRIP1 BSG BTBD2 BTF3 C11orf58 C17orf75 C19orf84 C1orf50 C21orf58 C2orf68 C2orf81 C4orf50 C5orf15 C6orf132 C6orf141 CACNG7 CACNG8 CAD CALM3 CALR CAMLG CAMSAP2 CAMSAP3 CAPRIN1 CAPZB CASP9 CATSPERB CBFA2T2 CBX5 CC2D1A CCDC125 CCDC127 CCNB1 CCSER1 CCT5 CD163L1 CD46 CDC73 CDK1 CDK10 CDK11B CDK13 CDK4 CDK9 CDT1 CENPU CEP120 CERS2 CFAP97 CFL1 CHAF1B CHD2 CHEK1 CHEK2 CHFR CHRNA3 CHST6 CIT CKAP2L CLDN12 CLDN6 CLEC2D CLEC2L CMC2 CNBP CNMD CNN1 CNN2 CNN3 CNNM2 CNTROB COA4 COA6 COL14A1 COL18A1 COX11 COX20 COX5B CPSF7 CPZ CRCP CREBZF CRLF1 CRMP1 CRYBG2 CSE1L CSNK1A1 CSNK1E CSNK1G2 CSNK2B CTDSP2 CTR9 CTSA CTSV CTTN CTXN1 CUTA CXCL12 CYB5A CYBA CYC1 CYCS CYP1B1 CYTH2 DAAM2 DAXX DAZAP1 DBN1 DBR1 DBT DCAF10 DCAF13 DCAF16 DDB1 DDR1 DDX39A DDX39B DDX51 DECR2 DENND10 DESI1 DFFA DHCR24 DHRS4 DHRS4L2 DHX15 DHX30 DHX34 DIAPH1 DIDO1 DLGAP4 DMAC2L DMWD DNAJC16 DNAJC24 DNASE1 DNMT1 DNMT3B DPH6 DPPA4 DPY19L1 DRAXIN DRC9 DTWD2 DUSP6 DVL3 DYNLL2 DYRK1A E2F4 E2F6 EBNA1BP2 ECPAS EDARADD EEF1A1 EEF1G EEF2 EEPD1 EFCAB13 EFTUD2 EIF2AK2 EIF3B EIF3G EIF3I EIF4A1 EIF4A2 EIF4G1 EIF4G2 EIF5A EIF5B ELF2 ELL ELOVL1 ELP2 EME2 EMG1 EMP2 ENGASE ENO1 ENO2 ENSA ENTR1 EP400 EPHA1 EPHX2 EPPK1 ERBB2 ERCC8 ERGIC3 ERP29 ERVMER34-1 ESPN ETHE1 EVC EXOSC4 FAM168B FAM174B FAM217A FAM227B FAM76A FAM86B1 FANCA FASN FAT1 FBRSL1 FBXL16 FBXO27 FDFT1 FDPS FER FGFR1 FIGNL2 FKBP1A FKBP8 FKBP9 FOXK1 FOXRED1 FPGS FSTL1 FTL FTSJ3 FUS FUT2 FXN FZR1 G3BP1 G6PC3 GABRB3 GAL GALC GALNT8 GANAB GAP43 GAS2L3 GATD1 GCC2 GCDH GCFC2 GDPD1 GEMIN6 GFPT2 GGPS1 GLIPR1 GLMP GLYATL1 GNAS GNAZ GNB2 GNB4 GNG2 GNL3 GOLGA3 GOLGA8A GPR153 GPR176 GPR78 GPS1 GPS2 GPT2 GPX4 GRAMD1A GRB10 GRID2 GRK3 GRTP1 GSTP1 GTF2H2 GTPBP1 GTPBP10 GTPBP3 H2AZ1 H2AZ2 H2BC11 H3-5 H6PD HDLBP HEATR3 HEATR4 HELLS HIBCH HIF1A HINT1 HIPK2 HIRA HK2 HLA-B HLA-C HLA-DPB1 HLA-DQB1 HLA-F HM13 HMBS HMGB2 HMGCS1 HMGN1 HNRNPA1 HNRNPA2B1 HNRNPAB HNRNPC HNRNPD HNRNPDL HNRNPK HNRNPL HNRNPM HNRNPU HOOK2 HOOK3 HSP90AA1 HSP90AB1 HSP90B1 HSPA13 HSPA8 HYCC2 HYOU1 ICA1 IDH1 IDH3B IFNAR2 IFRD2 IFT22 IGF2BP1 IGF2BP3 IGFBPL1 IL17RB IL17RD IL34 ILF2 ILF3 IMPDH2 INTS9 IPO4 IQGAP1 ISYNA1 ITGA1 ITGA6 ITGB1BP1 ITM2B ITM2C ITPA ITPK1 JAK2 JAKMIP1 JARID2 JMJD1C KAT8 KCNA6 KCNAB1 KCNH1 KCNJ14 KCNMB3 KDELR3 KDM1A KDM4C KDM5B KHDC1 KHDRBS1 KHSRP KIAA0232 KIAA0753 KIAA1671 KIF18A KIF21B KIF3C KLKB1 KMT2A KMT2D KNL1 KPNB1 KRABD2 KRABD5 KRIT1 KRR1 KXD1 KYAT3 LGR4 LHFPL4 LIAT1 LIMD1 LIMK1 LIN28A LINC02210-CRHR1 LONP2 LRR1 LRRC23 LRRC45 LRRC8A LRRN1 LRWD1 LSM4 LTB4R LY6G5B LYRM7 LYSET MACC1 MAD2L2 MALSU1 MAN1B1 MAP4 MAP4K4 MAP7D1 MAPK1IP1L MAPK6 MARCKSL1 MARK1 MARK2 MARS1 MATK MATN3 MAVS MAZ MBD3 MBD6 MCM2 MCM3 MCTS2 MCU MDGA2 MDM4 MED16 MEGF6 MEN1 METTL15 METTL16 METTL2A METTL2B METTL8 MFGE8 MFSD12 MGAT4B MGST1 MICOS10 MICOS10-NBL1 MINDY1 MLF2 MMADHC MMD MMP15 MOCS1 MORN1 MPV17L MRE11 MREG MRM1 MRPL19 MRPL50 MRPL9 MRPS15 MRTFB MSH2 MTCL2 MTF2 MTIF2 MTRFR MUC3A MYEF2 MYH14 MYL12A MYL6 MYO9A MYOZ3 MZT2A MZT2B NABP2 NACA NACC1 NAF1 NANOG NAV1 NAXE NBL1 NBPF1 NCAPG2 NDFIP1 NDUFB10 NDUFB4 NECAB2 NECTIN1 NEDD8 NEDD8-MDP1 NEFM NEIL3 NELFE NEURL2 NFATC2IP NFE2L3 NGRN NHSL1 NICOL1 NKAIN3 NKD1 NKIRAS1 NME4 NOC3L NOL9 NOLC1 NOMO1 NOP10 NPEPPS NPIPB5 NPTN NPTXR NQO2 NR2C2 NRDC NSD2 NT5DC2 NT5DC4 NTPCR NUCLEOLIN NUDT4 NUP107 NUP50 NUP93 NXF1 OAZ1 OAZ2 OPA3 ORMDL1 OSBPL9 OTUB2 OVOL2 OXSR1 P4HB PABPC1L PABPC3 PABPC4 PADI2 PAFAH1B1 PANK2 PARK7 PARP9 PAWR PCCB PCDHB16 PCNX3 PCOLCE2 PDCD6 PDGFA PDXDC1 PECR PELO PER1 PEX5 PFN1 PGAM1 PGM2 PGPEP1 PGS1 PHACTR4 PHB2 PHGDH PHYKPL PIF1 PINK1 PJA2 PKM PKMYT1 PKN1 PKN2 PLAAT5 PLCB3 PLEKHA5 PLEKHG2 PLEKHJ1 PLEKHM1 PLK1 PLXNB2 PMPCA PMS1 PNKP PNPLA2 PNPLA3 PNPO PODXL POGK POLD1 POLD3 POLR1A POLR1G POLR3A POM121 POM121C POMGNT1 POR PPAN PPAN-P2RY11 PPHLN1 PPIB PPIL1 PPP1CB PPP1R16B PPP2CB PPP2R5D PPP4C PPP6C PPP6R1 PRB2 PRDM5 PRDX2 PRDX5 PRKCSH PRKD2 PRKG1 PRKRA PRMT1 PRORP PROSER3 PRP4K PRRC2A PRXL2B PSAP PSD3 PSENEN PSMA7 PSMA8 PSMB5 PSMB6 PSMD11 PSMD3 PSME4 PSMF1 PTBP1 PTCD1 PTGIS PTGR1 PTGR2 PTMS PTP4A2 PTP4A3 PTPRG PUM2 PUS7L PUSL1 PYCR1 QARS1 QPCTL QTRT1 RAB17 RAB1B RAB3GAP2 RACK1 RAD18 RALA RALY RAN RBBP4 RBM14-RBM4 RBM25 RBM4 RBMXL1 RBSN RCAN3 RCC2 RCN3 RCOR2 RDH11 RDH13 REEP5 REL RFLNA RGMA RMND5A RNF103-CHMP3 RNF167 RNF19B RNF24 RNF44 ROBO2 ROR1 RPA1 RPL10A RPL11 RPL13 RPL13A RPL14 RPL15 RPL18 RPL22L1 RPL26 RPL27A RPL28 RPL3 RPL30 RPL35A RPL36 RPL37 RPL37A RPL38 RPL39L RPL7A RPL8 RPLP0 RPS11 RPS15 RPS16 RPS17 RPS24 RPS27A RPS3 RPS5 RPS6 RPS6KA2 RPS8 RPS9 RRBP1 RRM2 RRP15 RRP7A RRP9 RSKR RSPH14 RSU1 RTN4 RTP1 RYR1 SALL3 SAMD1 SAMM50 SANBR SAP30L SATB1 SCAF4 SCAMP5 SCD SCNM1 SCO1 SCYL1 SDHA SEC14L1 SEC14L4 SEC31A SEC62 SEL1L3 SELENOW SEPHS1 SEPTIN9 SERF2 SERPINH1 SETDB2 SF3B1 SF3B2 SFMBT2 SFRP1 SFRP2 SH3PXD2B SH3RF1 SHD SHMT2 SHQ1 SIGMAR1 SIMC1 SIRT1 SKP1 SLC12A6 SLC12A9 SLC16A1 SLC19A1 SLC20A2 SLC24A5 SLC25A23 SLC25A51 SLC27A1 SLC29A1 SLC2A1 SLC30A1 SLC30A7 SLC33A2 SLC35A1 SLC35A4 SLC35D4 SLC35E2B SLC35E3 SLC35G1 SLC37A4 SLC38A2 SLC39A1 SLC44A1 SLC4A2 SLC5A6 SLC67A1 SLC7A11 SLC9A3 SLCO5A1 SMARCD2 SMCO4 SMIM20 SMIM7 SMOC2 SMPD4 SNRNP25 SNRNP70 SNRPB SNRPN SNURF SNX22 SNX32 SNX5 SNX6 SOD2 SOX11 SOX21 SPAG9 SPDYA SPECC1 SPIDR SPINT1 SPOCK3 SPPL2A SPSB2 SPSB4 SPTBN2 SQSTM1 SRM SRP19 SRP9 SRRM2 SRRT SRSF1 SRSF7 SSBP3 SSNA1 SSR1 SSRP1 ST6GAL2 STARD9 STEAP1B STEAP2 STIP1 STK11 STOML2 STRIP1 SULT1A1 SUMF1 SURF2 SURF6 SVBP SYN3 SYNC SYNDIG1L SYT9 SYVN1 TAF13 TAF15 TAF1L TAF7 TALDO1 TBC1D1 TBC1D31 TBC1D5 TBCA TBCE TCEA1 TCF20 TCF25 TCFL5 TCP1 TEAD1 TEKTIP1 TERF1 TESC TFB1M TFDP2 THOC6 THUMPD1 TIAL1 TICRR TIMELESS TIMM13 TLE3 TMED7 TMED7-TICAM2 TMEM106C TMEM127 TMEM147 TMEM192 TMEM222 TMEM250 TMEM269 TMOD3 TMPO TMSB10 TNK1 TNPO2 TOLLIP TOMM20 TOP6BL TOR1AIP1 TPM2 TPM4 TPST2 TPT1 TPTEP2-CSNK1E TRABD2A TRAM1L1 TRAP1 TRAPPC1 TRAPPC13 TRAPPC2L TRDN TRIB1 TRIB3 TRIM28 TRIM32 TRIM47 TRIM59 TRIOBP TRIR TSHZ3 TSLIG1 TSPAN11 TSPAN31 TSPAN9 TTK TTYH3 TUBA1A TUBA1B TUBB2B TUBB8B TUBG2 TUFM TUSC1 TYW1 U2AF2 U2SURP UBA52 UBC UBE2E1 UBE2J2 UBE2S UCHL1 UGGT1 UHMK1 UNC93B1 UPF3A UQCC6 UQCRC1 URGCP UROD UROS USP22 USP28 USP39 UTP14C UTP20 VARS1 VCAN VCP VPS35L VPS41 VRK1 VSIG10 VTI1A WDR1 WDR12 WDR4 WDR74 WDR81 WDR90 WHRN WNK1 WTAP XKR4 XKR6 XPNPEP3 XPOT YAE1 YAP1 YBEY YBX1 YBX2 YIPF4 YLPM1 YTHDF2 ZBTB25 ZBTB44 ZBTB8A ZC3H7B ZDHHC3 ZFP14 ZFP41 ZFP64 ZKSCAN7 ZMYM1 ZNF141 ZNF154 ZNF207 ZNF219 ZNF22 ZNF281 ZNF331 ZNF354C ZNF384 ZNF415 ZNF417 ZNF423 ZNF426 ZNF43 ZNF431 ZNF432 ZNF44 ZNF500 ZNF544 ZNF551 ZNF562 ZNF566 ZNF573 ZNF575 ZNF577 ZNF582 ZNF584 ZNF587 ZNF589 ZNF607 ZNF611 ZNF615 ZNF621 ZNF626 ZNF652 ZNF66 ZNF660 ZNF677 ZNF687 ZNF69 ZNF708 ZNF714 ZNF718 ZNF726 ZNF737 ZNF780B ZNF785 ZNF793 ZNF814 ZNF841 ZNF844 ZNF845 ZNF85 ZNF852 ZNF875 ZNF90 ZRANB3 ZSCAN12 ZSCAN26 ZSCAN31 ZSWIM1 ZWINT ZYG11B ZYX
